Source: Rummagene, which extracts columns of genes from supplementary tables. Genes are given as human symbols even where the study used another organism, and not in the table's order.

Genes (7): PRKCZ SRF CX3CL1 HSP90AA1 CDK1 EGR1 CEBPA
Column: main.nxml--Genes_of_interest
Caption: in addition to their “guilt-by-association” relationship to some of the already implicated HD genes. **Table 2**  Genes of interest for Huntington's disease identified by “guilt-by-association” with the known HD-related genesEGR1CEBPACDK1HSP90AA1PRKCZE2F1, STAT5ASRFERBB2, FGFR1, IL2, INSR, LRP1, PRKCB, TNF, ZNF148CX3CL1CNTNAP1, RCAN2

Genes (522): GRAMD2B CNOT8 CBX6 HBP1 CCNA2 SERTAD4 KLC1 NTRK2 FBXO16 PRDX6 PLSCR4 KDM3A PTP4A1 CHIC2 STXBP1 FAM167A ARLN ZBTB20 PTPRN KCNA2 SMOX PDE4DIP SMARCA4 TNFSF13B TMEM176A IKZF2 ABHD12 ATP5F1B BANP MT1HL1 IL17RB PRR11 ACTR10 MARCHF3 SART3 TCF7L2 NIPBL LRRC20 ABAT CREBRF HIF3A MARK2 MT1E PRDX2 DDHD2 YAP1 MARCHF8 PTGES2 FBXO9 RICTOR MAOB APLNR STRN LDLRAD4 NOTCH2 MTMR3 RAF1 RNF112 SOX9 DCLK1 UNG TSLIG2 TMEM243 DHRS11 ACTR1B SLAIN2 LIFR SELENBP1 CPLX2 PDLIM5 TRAK2 CD47 DLGAP1 MT1G RC3H1 PRKCI EPC1 IRF2BPL AHCYL1 GLUL IRF2 MOB3C LGI4 PPAT MBTPS1 FKBP5 NUMA1 ELF2 KCNA1 LYNX1 ZNF263 ATP5IF1 CHDH TMEM161B SNX19 BCL2 USP34 ADCYAP1R1 DERL2 LRPAP1 STX1B SYNCRIP ATP2B2 IQSEC3 DBI MGAT3 ZNF558 MAP3K5 CHPT1 ADAM23 ADGRA3 MSN ALDH1L1 ATP1A2 ZNF148 SLC25A32 AEBP1 EFEMP1 ZNF395 PSMC3 KLHL21 MAOA ID4 HCLS1 CLU STOM SIAH1 RPL28 C18orf54 HSPB1 BCAP29 GM2A SLC2A12 NTRK3 BDH2 EIF4EBP2 LPCAT4 TCF4 SLCO4A1 LUC7L3 OCIAD1 ADGRV1 SEMA4B IFITM3 ZRSR2 TNFSF13 SLC45A1 RERE ZCCHC14 TMT1A BTG1 PTTG1IP ZHX3 ATF7IP KCNE4 HP1BP3 SPR NADK2 EVL DIRAS1 MALSU1 PHC3 SLC41A1 OSBPL11 LMAN2L MRAS HSPB8 RIN2 NDUFA11 GNAI3 FNDC5 ITGB4 GTF3A ETFDH RBM17 MT1F HIGD1A SYTL4 SAFB HNRNPD MAML2 FIBP KAT2B CYCS NDRG3 ANXA6 PON2 MAP2K2 SLC5A3 RPA3 PRKX ACACB UBALD2 CIB1 PUM1 ZNF614 TRAM1 FAM149A KIZ ACKR3 CEBPD FLAD1 ENTREP1 DDIT4 PLD3 PLEKHF2 ZNF704 ZMYND8 LPIN1 MCAM ZFP36L1 SLC7A11 DPYSL3 KMT2A PDE6D FGFRL1 MT1H PPARA SLC25A16 PDCD4 IDH1 RNFT2 PLOD2 LTBP1 ACVR2B ADCY2 GABRG1 GAPDH TP53BP2 WAPL IGF1R SLAMF8 MRPS15 TSLIG3C ERLIN1 DTNA TTC3 SLC25A5 FH NEBL CD163 EVI5L MSL1 DUSP3 PYCR2 CYP4V2 ASPH SNRNP25 TAF9 SRSF1 MINK1 RAB11B TSPO PDCD2L ANAPC16 GPCPD1 AQP4 PLCB1 APOO BACH1 SQOR UBR5 TAF9B HGF ITSN1 FGFR1 ZC3H12C PHF3 TUBG1 POLR2E AHNAK GNA13 VWA5B2 SLC25A30 SOS1 IRS2 TRIM25 TRAF3IP2 BAZ2B PHF1 PIK3CD TNRC6A RAB3GAP2 CYB561 JMJD6 PPP1R9A CYC1 CTDSP2 BOLA3 SMAD4 TAB2 FOXP1 MAN2A2 PCDHGA3 ZC3HAV1 HAUS3 RCAN2 HMGN3 ETV5 RSRP1 ALMS1 ROCK1 MT2A MAPK8IP2 RGS5 PBXIP1 LCORL HVCN1 SLC35F5 POGZ MAX GOT1 UROS RXRA CSPG5 GJA1 LATS2 ARL6IP6 PHF10 IST1 TRAPPC9 PIM1 OBSL1 AQP1 UFM1 CACNB4 LANCL1 TEAD1 GNL1 ADD3 COX4I1 NCS1 MAFF ACP2 TMEM170A SCARA3 PNISR TECPR1 EOLA1 PHIP LRIG2 PDLIM4 TMEM176B ANKDD1A SEPTIN6 SLC6A17 ZZZ3 ATP6V0E1 NHSL1 MS4A6A PTS GABARAPL1 NBPF1 MTHFD2 CD59 GABPB1 SYT7 CASP6 FNDC10 PNKD ZNF24 CSPP1 LSM4 CSRP2 ERBB4 CLTC RWDD1 TAF1D CX3CL1 ENSA ATP6AP2 SPOP ARHGEF4 BNIP2 BEX5 MT1X GMNN DOCK7 ARHGAP5 LIG4 SMPD3 CNR1 TTYH3 RUFY3 JADE1 KLHL22 MAP3K3 GRB10 TGIF1 ACTR1A PRKD3 GARIN5A NDFIP1 RASL12 DPYSL5 SLC25A3 CDK5R2 AKR1A1 IFITM2 IL27RA PARD3 LRP4 ALDH6A1 MORC2 ZNF518B TFDP2 TSEN15 RHOBTB3 ELAVL1 TGFBR3 INO80D RFX4 ZDHHC3 RAB6A TNFSF10 ATP6V0D1 GALNT2 LSM14A GPAA1 N4BP2L2 TMEM198 RAB31 UQCC2 REEP2 RFX2 QSER1 PAK2 DNAAF5 SEZ6L2 ERICH3 ITPKB NAPA TNK2 LAMP1 BCL6 ACOT7 CHI3L1 GFAP ZNF839 PCGF5 ICA1 PPP4R2 ACER3 PRMT6 PREPL CNTNAP1 LRRC73 ASXL1 ZBTB10 ZBTB34 GABRD BRD8 OPA1 TFIP11 HMOX2 REEP5 SYNRG SERPINA3 CPNE3 FAM131B MXI1 MGST1 EGFR ACLY MT3 LAPTM4B UQCRC2 RGL1 ROGDI CEP350 TMEM59L GNG12 FDFT1 SEPTIN9 BBS9 MCF2 GNB5 FERMT2 KIAA1958 CCKBR SH3GLB2 CDK5 SMAD5 BLOC1S5 SMPD1 ITGB8 ZMAT3 CD44 AHCTF1 MACROH2A1 GPHN MCL1 N4BP2 PLIN2 BBOX1 THY1 G3BP1 MED13L MRAP2 P4HA1 NMT2 DLAT HDGFL3 CALCOCO2 SYT12 SLC25A11 RASGRP1 NFKBIA NUP88 BBLN WIPF3 PATL1 PITPNC1 FGF2 CRB1 TNRC6C CRYM BAG1 MT1M DSE GOLPH3L GNG7
Column: mmc1.xlsx-SDEGs_with_p-values_0_01-Gene_Symbol
Caption: treated as “seed genes” which were then subjected to comprehensive network analysis (See Supplementary **Table S1**)  Table S1Four-set Venn diagram of the overlap of significantly differentially expressed genes (SDEGs)

Paper: PMC5128196
